Paper: PMC12038457
Source: Rummagene, which extracts columns of genes from supplementary tables. Genes are given as human symbols even where the study used another organism, and not in the table's order.

Column: 103482.nxml-Table_1-Gene
Genes (7): EZH2 FGF2 GAPDH PCK2 PSAT1 STC2 TRIB3
